Paper: PMC11926233
Source: Rummagene, which extracts columns of genes from supplementary tables. Genes are given as human symbols even where the study used another organism, and not in the table's order.

Column: 41540_2025_507_MOESM1_ESM.pdf-10-Unnamed_0
Genes (52): GUCA2A, HDAC2, SAT1, AGBL4, GPHN, GDA, NEDD4L, AGAP1, EEF2, SMOC2, PTPRO, ADAMTSL1, APOLD1, MEF2C, KIZ, KCNMA1, LPIN2, CELF2, FCGBP, NCKAP5, CCSER1, CDH13, SELENBP1, ODF2L, ROBO2, SOX4, MUC2, AFF3, FGGY, EYS, NOX1, LGR5, SLC5A1, APBB2, ZNF69, ITPR2, EZR, DDX60, BCAS1, PLCB4, CHST11, FER1L6, ARL15, DIAPH3, CD55, NEBL, SLC15A1, PCK1, ANPEP, CHRNA7, NRXN3, STOX2

Column: 41540_2025_507_MOESM1_ESM.pdf-11-PTPRN2
Genes (62): MECOM, SCMH1, CENPF, PDE9A, PTMA, ANKRD44, BACH2, SLC9A2, CENPP, SLC12A2, NHS, PPM1L, FRMD5, SYTL2, TMEM117, ARHGAP15, DUSP6, KAZN, MS4A1, CEP112, PPARG, TTN, FYB1, MID1, EDA, EBF1, EPS8, SLCO2A1, LTBP1, SSH2, MALRD1, INPP4B, PDE3B, OCLN, PTPRR, ITGA6, BIRC3, CFTR, HSP90AA1, RORA, MUC12, NBPF19, RUBCNL, DAB1, ANKRD36, RNF213, IQCM, NXPE1, RNF152, CPA6, TRANK1, RUNX1, HSPH1, HUNK, TCF4, LRIG1, HHLA2, XDH, MALT1, CEACAM1, TACC1, GMDS

Column: 41540_2025_507_MOESM1_ESM.pdf-12-FERMT1
Genes (65): P3H2, SAMD9, DPP10, PPP1R9A, FGFR2, TMEM132D, JUND, SGK1, POLA1, RFC3, CRACR2A, LIPH, CEP70, NR1H4, PTPRB, PTPRD, SPTBN1, OXR1, EDAR, KCNK1, SORBS1, ST6GAL1, MACF1, RASEF, CLIC5, NFIA, VIPR1, PRKCB, TNRC6B, SPATS2L, VAV3, PID1, JAG1, VTI1A, USP53, TMSB4X, ATP9A, PCSK5, FAT1, ABTB2, BRIP1, CAMK2N1, CDH17, PRELID2, TRPM6, SLC39A11, MCF2L, SI, CA12, PYGB, RAPGEF2, RBPJ, MYRIP, ZMYM2, PFKFB2, HMGCS2, SNTB1, DPH6, CNKSR3, DNAJC15, TBC1D22A, GPCPD1, SPINK5, REP15, DNAH14

Column: 41540_2025_507_MOESM1_ESM.pdf-13-PRSS23
Genes (8): PRIM2, RAI14, FSIP2, SACK1E, NFAT5, SORBS2, KDM2A, SRI

Column: 41540_2025_507_MOESM1_ESM.pdf-15-Unnamed_4
Genes (58): ROBO2, RUBCNL, SMOC2, RORA, MUC2, KCNMA1, HDAC2, ZNF69, LTBP1, RNF213, CHRNA7, HSP90AA1, CD55, HSPH1, DIAPH3, BIRC3, NBPF19, PDE3B, TRANK1, GUCA2A, PTPRN2, TTN, FER1L6, LPIN2, ANKRD44, CHST11, EYS, EPS8, EZR, PTPRR, CFTR, DDX60, CELF2, BACH2, CCSER1, ITPR2, APOLD1, MALRD1, MECOM, NOX1, OCLN, SLC15A1, AGAP1, GMDS, SLC5A1, EBF1, FGGY, TMEM117, DAB1, SSH2, GPHN, XDH, MALT1, FYB1, SAT1, CENPP, ODF2L, AGBL4

Column: 41540_2025_507_MOESM1_ESM.pdf-15-Case_Study_3
Genes (55): DDX60, PDE3B, PTPRO, NEDD4L, AGBL4, NOX1, CELF2, CHST11, AFF3, CD55, STOX2, DIAPH3, ZNF69, PDE9A, ARL15, BIRC3, PTPRN2, RUBCNL, ROBO2, OCLN, MUC2, CHRNA7, FCGBP, FER1L6, ODF2L, BACH2, CENPP, GUCA2A, ADAMTSL1, EYS, EBF1, MEF2C, APOLD1, FYB1, EZR, NBPF19, SMOC2, SELENBP1, SLC15A1, GDA, MALRD1, KCNMA1, ANPEP, CEACAM1, ITPR2, LPIN2, BCAS1, SLC5A1, HSP90AA1, HSPH1, CDH13, PCK1, SAT1, HDAC2, LGR5

Column: 41540_2025_507_MOESM1_ESM.pdf-15-Unnamed_5
Genes (58): PTPRR, RNF213, LGR5, PTPRN2, MALT1, TMEM117, AGBL4, CEACAM1, FER1L6, EPS8, GMDS, CELF2, BACH2, CENPP, NOX1, CCSER1, SLC15A1, SLC5A1, XDH, CHST11, DIAPH3, CFTR, DAB1, EZR, TTN, EYS, KCNMA1, ROBO2, NBPF19, ZNF69, GDA, ANKRD44, ITPR2, DDX60, CHRNA7, SSH2, FGGY, ODF2L, SAT1, HSP90AA1, MUC2, BCAS1, MECOM, HDAC2, LTBP1, AGAP1, PDE3B, OCLN, MALRD1, SMOC2, HSPH1, CD55, GPHN, APOLD1, TRANK1, ARL15, LPIN2, RUBCNL

Column: 41540_2025_507_MOESM1_ESM.pdf-16-KAZN
Genes (64): MYRIP, SCMH1, KCNK1, ST6GAL1, RBPJ, POLA1, TACC1, NR1H4, VAV3, RAPGEF2, JUND, TMSB4X, DUSP6, RFC3, PRELID2, LRIG1, SLC39A11, SI, PPP1R9A, OXR1, CAMK2N1, SPINK5, LIPH, MACF1, USP53, BRIP1, CEP70, CRACR2A, VTI1A, ATP9A, MID1, EDA, TMEM132D, EDAR, REP15, SAMD9, ARHGAP15, MCF2L, SPATS2L, FAT1, PFKFB2, INPP4B, PYGB, RASEF, PTPRB, ABTB2, TNRC6B, CEP112, TCF4, FGFR2, DPP10, SORBS1, SPTBN1, FRMD5, CENPF, DPH6, PTPRD, ANKRD36, ITGA6, JAG1, CPA6, FERMT1, CNKSR3, VIPR1

Column: 41540_2025_507_MOESM1_ESM.pdf-16-SLCO2A1
Genes (63): JAG1, PTPRR, SGK1, PRKCB, TMEM132D, SLC39A11, XDH, SYTL2, PYGB, MALT1, TCF4, CPA6, PPM1L, MS4A1, MUC12, ABTB2, SSH2, MCF2L, RASEF, RNF152, CAMK2N1, FRMD5, POLA1, PPP1R9A, MACF1, PPARG, CENPF, PTPRB, CFTR, TRANK1, KAZN, SCMH1, SLC9A2, NXPE1, SI, LRIG1, HHLA2, CEP112, CDH17, ANKRD36, RORA, ANKRD44, LIPH, DAB1, EDAR, CLIC5, PFKFB2, ARHGAP15, P3H2, HUNK, FGFR2, IQCM, TTN, TACC1, ITGA6, MID1, DUSP6, LTBP1, RAPGEF2, PID1, INPP4B, EDA, RNF213

Column: 41540_2025_507_MOESM1_ESM.pdf-16-RORA
Genes (64): SCMH1, CPA6, SAMD9, EDAR, VTI1A, CAMK2N1, TBC1D22A, RAPGEF2, RASEF, PRELID2, SLC39A11, EDA, ST6GAL1, FRMD5, CDH17, SI, USP53, RBPJ, VAV3, CEP70, LRIG1, TMEM132D, PPP1R9A, MID1, INPP4B, CNKSR3, OXR1, TRPM6, CEP112, CENPF, ATP9A, BRIP1, JUND, KAZN, ANKRD36, JAG1, SPTBN1, SPINK5, KCNK1, SPATS2L, TNRC6B, SORBS1, VIPR1, TCF4, REP15, DUSP6, DPH6, ITGA6, TMSB4X, MACF1, PTPRB, PFKFB2, PYGB, MCF2L, RFC3, FERMT1, MYRIP, ABTB2, TACC1, FGFR2, POLA1, LIPH, FAT1, CRACR2A

Column: 41540_2025_507_MOESM1_ESM.pdf-17-PRSS23
Genes (7): SRI, SACK1E, SORBS2, PRIM2, CENPT, KDM2A, RAI14

Column: 41540_2025_507_MOESM1_ESM.pdf-17-ATP9A
Genes (42): REP15, DPP10, RBPJ, KDM2A, CA12, TBC1D22A, CEP70, DPH6, CENPT, TRPM6, NR1H4, PRELID2, PPARGC1A, PCSK5, OXR1, JUND, KCNK1, SRI, EPB41L3, SACK1E, SORBS2, TNRC6B, SPTBN1, FSIP2, BRIP1, SAMD9, CNKSR3, TMSB4X, MYRIP, RAI14, ST6GAL1, SPINK5, VIPR1, PRSS23, CRACR2A, PRIM2, SORBS1, PTPRD, RFC3, HMGCS2, USP53, SPATS2L

Column: 41540_2025_507_MOESM1_ESM.pdf-17-PTPRD
Genes (9): PRIM2, SACK1E, RAI14, PRSS23, KDM2A, SRI, SORBS2, FSIP2, CENPT
